Paper: PMC13575229
Source: Rummagene, which extracts columns of genes from supplementary tables. Genes are given as human symbols even where the study used another organism, and not in the table's order.

Column: 41467_2026_77225_MOESM5_ESM.xlsx-Top50_per_Celltype-gene
Genes (379): ABCB4 ABO ABTB2 ACAP1 ACOX2 ACTA2 ADAMTS1 ADAP2 ADCY4 ADGRF5 ADGRL4 AEBP1 AFAP1L1 AFF3 AKNA ALAS1 ANKRD44 ANLN ANO4 AOAH APCDD1 ARAP2 ARHGAP10 ARHGAP11A ARHGAP11B ARHGAP29 ARHGAP9 ARHGEF1 ARHGEF17 ARHGEF39 ASPM ATP8B4 AVPI1 AXIN2 BGN BIRC7 BSN BTNL9 BUB1B C1S C21orf58 C7 CACNB4 CALCRL CALD1 CALN1 CAMK1 CASP9 CAVIN2 CCDC102B CCDC141 CCDC170 CCDC88C CCN1 CCNB1 CCNB2 CD163 CD163L1 CD34 CD84 CDC25C CDCA3 CDCA8 CDH2 CDH5 CDK1 CELF2 CENPK CENPU CFH CGNL1 CHCHD2 CHL1 CHRNA7 CIITA CKAP2L CLDN1 CLEC2D CLEC7A COBLL1 COL12A1 COL1A1 COL1A2 COL3A1 COL4A1 COL5A1 COL5A2 COL6A1 COL6A2 COL6A3 COL9A2 CORO1A CRIM1 CRISPLD2 CSF1R CTNNA2 CYBB CYP11B1 CYP2W1 CYP3A5 CYTH4 DAAM2 DEPDC1 DIAPH3 DIPK2B DLL4 DNAH11 DNASE1L3 DOCK10 DOCK2 EEF1A1 EEF2 EGFL7 EGR1 EMILIN2 EML6 EMP1 ENG ENO1 ENPP3 EPS8 ERG ERRFI1 ESAM ESPL1 ETS1 EVL F8 FAM169A FCGR2A FCN2 FGD2 FGL2 FLNA FLT1 FLT4 FMN1 FN1 FN3K FOXM1 FRMD4B FYB1 FYN GADD45G GAPDH GBP5 GDPD5 GLUL GNLY GOLGA8A GPRIN3 GSDME GTSE1 GUCY1A2 HCK HCLS1 HDHD3 HECW2 HJURP HLA-DQA1 HLA-F HLF HSD3B2 IGFBP4 IGFBP5 IGFBP7 IKZF1 IKZF3 IL10RA IL2RB INPP4B INPP5D IQGAP3 IRF1 ISM1 ITGA4 ITGAL ITGAX ITGB2 KCNT1 KDR KIF11 KIF14 KIF15 KIF23 KIFC1 KLRD1 KNL1 LARGE2 LEF1 LILRB1 LILRB2 LILRB3 LMAN1L LSS LST1 LYST MARCHF1 MCAM MCF2 MCF2L MCOLN3 MCTP1 MELK MKI67 MPEG1 MS4A6A MS4A7 MSR1 MST1 MVK MXD3 MYBL1 MYLK MYO1B NCAPG NCF4 NCKAP1L NDC80 NDRG4 NEIL3 NFASC NHS NID1 NKD1 NLRC5 NOTCH1 NOTCH3 NOTCH4 NPC1 NPDC1 NR1H3 NTM NUF2 NUSAP1 PAPSS2 PARP8 PARVG PDE2A PDE5A PDGFRB PDZRN3 PECAM1 PEG10 PHLDA1 PIK3AP1 PIK3C2B PKMYT1 PLB1 PLEK PLEKHG1 PLVAP PODXL PPIA PRC1 PREX2 PRKCH PRUNE2 PTGDR PTPRB PTPRC PTPRM PTTG1 PYHIN1 QPCT RAB38 RAD51AP1 RASGRP3 RASSF4 RGN RGS1 RGS5 RIPOR2 RNF152 RNF43 ROBO4 RPL13 RPL13A RPL14 RPL15 RPL18 RPL18A RPL19 RPL26 RPL27A RPL28 RPL29 RPL3 RPL30 RPL32 RPL35 RPL36 RPL4 RPL7A RPL8 RPLP0 RPLP1 RPLP2 RPS10 RPS12 RPS14 RPS15 RPS15A RPS16 RPS18 RPS19 RPS2 RPS23 RPS26 RPS27 RPS27A RPS28 RPS3 RPS4X RPS5 RPS6 RPS8 RRM2 SAT1 SEC16B SEMA3B SEMA4D SHANK3 SHOC1 SIGLEC1 SLC12A2 SLC25A6 SLC2A14 SLC2A3 SLC38A1 SLC4A3 SLCO2B1 SLFN12L SLFN5 SLIT3 SMTN SPARCL1 SPOCK1 SPRY1 STEAP4 STK10 SUN2 SYNPO2 SYPL2 SYTL2 TAF4 TAFA4 TAGLN TCIM TESC TFEC TGFBI THBS1 THBS2 THEMIS2 TIE1 TINAGL1 TMC8 TNFAIP2 TOP2A TP53I11 TPX2 TRAF3IP3 TRIM22 TROAP TYMP UBE2C UCHL1 UHRF1 UNC5C VSNL1 VWF WDR62 WIPF1 ZAP70 ZNF117 ZNF711 ZNF774 ZWINT

Column: 41467_2026_77225_MOESM7_ESM.xlsx-Sheet1-Unnamed_1
Genes (28): ABCA5 ALAS1 BCO2 BIRC7 CIMIP2B CYP11B1 CYP21A2 ENPP3 ERV3-1 GRIN2C GRK5 GSTA4 KDM4B LONRF2 LSS MDK MVD NPC1 NRK PLAGL1 RBBP7 SCARB1 SEMA3B SLC30A10 STAR TNXB ZDBF2 ZNF117

Column: 41467_2026_77225_MOESM7_ESM.xlsx-Sheet1-Unnamed_2
Genes (29): ABCA5 ABO ALDH1A2 BCO2 BIRC7 CCBE1 CIMIP2B COBLL1 ERV3-1 ESR2 FRMD4B GRIN2C HIF3A HTR2B IVNS1ABP JUN KDM4B MDK NPC1 NRCAM NRK PLAGL1 RALYL SCARB1 SEMA3B STAC ZDBF2 ZNF117 ZNF431

Column: 41467_2026_77225_MOESM7_ESM.xlsx-Sheet1-Unnamed_3
Genes (29): A2M ACSL1 AEBP1 AKAP12 ARHGAP36 CD81 CTSZ DENND3 DHRS7 FKBP5 FNIP2 GSTT2B H1-4 HSP90AA1 IFI27 IQSEC3 JUN MDK PAPSS2 PTTG1 RPL7 SCPEP1 SELENOP SORBS1 SPARC STAR SULT2A1 VIM ZFAND5

Column: 41467_2026_77225_MOESM7_ESM.xlsx-Sheet1-Unnamed_4
Genes (28): ARHGAP11A ARHGAP11B ATAD2 BRCA1 CACNB2 CCNB2 CDK1 CENPU CIMIP2B DIAPH3 FRMD4A GRIN2C GTSE1 KIF14 KIF20B LSS MVD NAV1 NEIL3 NUF2 NUSAP1 PRC1 RACGAP1 SCARB1 TPX2 TROAP UBE2C UHRF1

Column: 41467_2026_77225_MOESM7_ESM.xlsx-Sheet1-Unnamed_5
Genes (29): ABCA8 ABCB1 AFAP1L1 AHNAK ANKFN1 BAMBI C3orf52 CCDC141 CDH11 COL11A1 CTNNA2 CTTNBP2 DAB2 EDN3 HOXD3 LGR5 LMAN1L MATN3 MCOLN3 NRCAM NTM RAB38 SLC30A10 SPOCK1 SV2C SYTL2 TBC1D8 TOB1 VSNL1

Column: 41467_2026_77225_MOESM7_ESM.xlsx-Sheet1-Unnamed_6
Genes (29): ANKDD1A AOAH AOX1 BCO2 CD4 CHST15 COBLL1 DOCK2 FCGR2A FLT4 GRIN2C IVNS1ABP JUN LCP2 LSS MRC1 NTM PDLIM1 PLPP3 PLVAP PTGDR PTPRB PTPRM RAPGEF5 RASSF4 RGS2 SLC30A10 UNC5B ZNF117

Column: 41467_2026_77225_MOESM7_ESM.xlsx-Sheet1-Unnamed_7
Genes (28): A2M AFAP1L1 AHNAK AKAP12 ARHGAP29 BAMBI CD34 CHRNG COL11A1 DAB2 DSEL EHD3 ERV3-1 FAM20A FCN2 GRIN2C HOXD3 IGFBP5 IVNS1ABP LGR5 PTPRB RALYL SCPEP1 SQLE TGFBI UNC5B ZNF117 ZNF431

Column: 41467_2026_77225_MOESM8_ESM.xlsx-A_HR-ligand_complex
Genes (244): A2M ACTR2 ADA ADAM10 ADAM12 ADAM15 ADAM17 ADAM23 ADAM28 ADAM9 ADM AGRN ALCAM ANGPT2 ANGPTL2 ANXA1 ANXA2 APOC1 APOE APP ARF1 ARF6 ARPC5 B2M BGN BMP1 BMP4 BMP7 BSG C1QA C1QB C4A C4B CALM1 CALM2 CALM3 CALR CD14 CD47 CD55 CD59 CD99 CEL CFH CKLF CLEC11A CNTN4 COL11A1 COL12A1 COL14A1 COL15A1 COL16A1 COL18A1 COL1A1 COL1A2 COL21A1 COL24A1 COL26A1 COL27A1 COL3A1 COL4A1 COL4A2 COL4A5 COL5A1 COL5A2 COL5A3 COL6A1 COL6A2 COL6A3 COL7A1 COL8A1 COL9A2 COPA CSF1 CTHRC1 CX3CL1 DCN DLK1 DLL4 EDIL3 EFEMP2 EFNA1 EFNA4 F8 FAM3C FARP2 FBN1 FGF9 FGFR4 FN1 FSTL1 GAS6 GDF10 GNAI2 GNAS GPC3 GPI GRN GSTP1 HEBP1 HGF HLA-A HLA-B HLA-C HLA-DMA HLA-DMB HLA-DPA1 HLA-DPB1 HLA-DRA HLA-DRB1 HLA-DRB5 HMGB1 HSP90AA1 HSP90B1 HSPA8 HSPG2 IGF2 IGFBP4 IL16 INHA INHBA ITGAV ITGB2 ITGB3BP JAG1 JAM3 KITLG LAMA2 LAMA4 LAMA5 LAMB1 LAMB2 LAMC1 LAMC3 LGALS1 LGALS3 LGALS3BP LIF LILRB4 LIN7C LIPH LMAN1 LPL LRIG2 LRPAP1 LTBP1 LTBP3 LUM MAML2 MDK MEGF10 MFGE8 MIF MMP2 MMRN2 MRC1 MTMR4 MXRA5 MYL9 NAMPT NCAM1 NID1 NPPB NRG2 NRG3 NUCB2 PAM PDAP1 PDGFC PGF PIGF PKM PLAT PLAU PLTP POSTN PSAP PSEN1 PTMA PTPN6 QDPR RARRES2 RELN RIMS2 RPS19 RTN4 SDC2 SEMA3C SEMA3F SEMA4B SEMA4C SEMA4D SEMA4G SEMA5A SEMA6A SEMA6B SEMA7A SERPINE1 SERPING1 SFRP1 SIRPA SLC6A8 SLIT2 SLIT3 SOCS2 SORBS1 SPARC SPON1 SPON2 SPP1 SPTAN1 SPTBN2 ST6GAL1 TCTN1 TFPI TGFB1 TGFB2 TGFB3 TGM2 THBS1 THBS2 THY1 TIMP1 TIMP2 TIMP3 TLN1 TNC TNFSF10 TNFSF13B TNXB TXLNA VCAM1 VCAN VCL VEGFA VEGFB VEGFC VIM VWF WNT1 WNT10B WNT11 WNT4 YBX1

Column: 41467_2026_77225_MOESM8_ESM.xlsx-A_HR-receptor_complex
Genes (211): ABCA1 ACKR3 ACTR2 ACVR1B ACVRL1 ADCY7 ADCY9 ADGRE2 ADGRE5 ADGRG1 AMFR APLP2 APP ATP1A3 AXL BAMBI BCAM BMPR1A BMPR2 C1QBP C3AR1 C5AR1 CACNA1C CADM1 CALCR CALCRL CANX CAV1 CCRL2 CD163 CD248 CD36 CD4 CD44 CD46 CD47 CD63 CD69 CD72 CD74 CD81 CD9 CD93 CD99L2 CELSR3 CHL1 CLEC14A CRHR1 CX3CR1 CXCR4 DAG1 DCBLD2 DDR1 DDR2 DIP2A DPP4 DYSF EDNRA EDNRB EGFR ENG EPHA3 EPHA4 EPHB2 EPOR ERAP1 ESR1 F2R FAP FAS FGFR1 FGFR2 FGFR4 FLT1 FLT4 FPR3 FZD4 FZD6 GPC1 GPC4 GPNMB GRIN2C HAVCR2 HLA-DPB1 HMMR IGF1R IGF2R IL17RC IL6R ILDR1 INSR ITGA1 ITGA11 ITGA2 ITGA4 ITGA5 ITGA6 ITGA7 ITGA9 ITGAM ITGAV ITGB1 ITGB2 ITGB5 KCNQ1 KDR KIT LAIR1 LAMP1 LDLR LHCGR LIFR LPAR1 LPP LRP1 LRP10 LRP5 LRP6 LSR LYVE1 MCAM MCFD2 MERTK MYLK NCSTN NGFR NOTCH1 NOTCH2 NOTCH3 NOTCH4 NRCAM NRP1 NRP2 NUCLEOLIN PDE1A PDGFRB PECAM1 PILRB PLAUR PLD1 PLPP6 PLSCR4 PLXNA1 PLXNA2 PLXNA3 PLXNB2 PLXNC1 PTH1R PTH2R PTK7 PTPRA PTPRB PTPRC PTPRF PTPRG PTPRJ PTPRK PTPRS RAMP2 RAMP3 RHBDF2 RIPK1 ROBO1 ROBO4 ROR2 RPSA RYK S1PR1 S1PR3 SCARB1 SCARF1 SDC1 SDC2 SDC3 SDC4 SIGLEC7 SIRPA SLC16A1 SLC16A7 SMAD3 SMAP1 SORL1 SORT1 ST14 STAB1 STX1A STX3 STX4 TFRC TGFBR3 THY1 TIE1 TLR1 TMEM67 TNFRSF10B TNFRSF13C TNFRSF14 TNFRSF1A TNFRSF1B TNFRSF21 TREM2 TSPAN12 TSPAN14 TSPAN15 TSPAN17 TSPAN5 UNC5B UNC5C VASN VIPR1 VLDLR

Column: 41467_2026_77225_MOESM8_ESM.xlsx-B_LR1-ligand_complex
Genes (247): A2M ACTR2 ADAM10 ADAM15 ADAM17 ADAM23 ADAM9 AGRN AGRP AMH ANGPT1 ANGPT2 ANXA1 ANXA2 APOC2 APOE APP ARF1 ARF6 ARPC5 B2M BGN BMP1 BSG C1QA C1QB C3 C5 CALM1 CALM2 CALM3 CALR CCL5 CD14 CD22 CD38 CD47 CD55 CD59 CD96 CD99 CEACAM1 CKLF CLEC11A COL11A1 COL12A1 COL14A1 COL15A1 COL16A1 COL18A1 COL1A1 COL1A2 COL27A1 COL3A1 COL4A1 COL4A2 COL5A1 COL5A2 COL5A3 COL6A1 COL6A2 COL6A3 COL7A1 COL9A2 COPA CSF1 CSPG4 CXADR CXCL12 CXCL2 DLK1 DLL1 DLL4 EDIL3 EFEMP2 EFNB2 F11R F13A1 F8 FAM3C FARP2 FAT4 FBN1 FCN2 FGF10 FGF11 FGF9 FGG FN1 FST FSTL1 GAS6 GNAI2 GNAS GPI GRN GSTO1 GSTP1 GZMB HBEGF HEBP1 HGF HLA-A HLA-B HLA-C HLA-DMA HLA-DMB HLA-DPA1 HLA-DPB1 HLA-DQA1 HLA-DQB1 HLA-DRA HLA-DRB1 HLA-DRB5 HLA-E HLA-F HMGB1 HSP90AA1 HSP90B1 HSPA1A HSPA4 HSPA8 HSPG2 ICAM1 IGF2 IGFBP4 IL11RA IL16 IL18 INHA IRAK4 ITGAV ITGB2 ITGB3BP JAG1 JAM3 JAML LAMA2 LAMA3 LAMA4 LAMA5 LAMB1 LAMB2 LAMC1 LAMC3 LGALS1 LGALS3BP LGALS8 LGALS9 LILRB4 LIN7C LMAN1 LRIG2 LRPAP1 LTBP1 LTBP3 LYZ MADCAM1 MAML2 MDK MFGE8 MIF MMRN2 MRC1 MTMR4 MYL9 NAMPT NCAM1 NID1 NRG2 NRG3 NRG4 NTS NUCB2 OLFM2 OXT PAM PDAP1 PDGFA PDGFC PDGFD PIGF PKM PLAT PLTP POMC POSTN PSAP PSEN1 PTPN6 QDPR RARRES2 RIMS2 RPS19 RTN4 SEMA3A SEMA3B SEMA3F SEMA4B SEMA4C SEMA4D SEMA5A SEMA6A SEMA6B SEMA7A SERPINA1 SERPINE1 SERPINF1 SERPING1 SIRPA SLIT3 SOCS2 SORBS1 SPARC SPN SPON2 SPTAN1 ST6GAL1 TCTN1 TFPI TGFB1 TGFB3 TGM2 TGS1 THBS1 THBS2 THBS3 THY1 TIMP1 TIMP2 TIMP3 TLN1 TNC TNFSF10 TNFSF13B TNXB TXLNA VCAM1 VCAN VCL VEGFA VEGFB VEGFC VIM VWF WNT11 YBX1

Column: 41467_2026_77225_MOESM8_ESM.xlsx-B_LR1-receptor_complex
Genes (222): ABCA1 ACVRL1 ADCY7 ADGRE2 ADGRE5 ADGRG1 AMFR APLP2 AVPR1A AXL BCAM BMPR1A BMPR2 C5AR1 CACNA1C CADM1 CANX CCBE1 CD163 CD22 CD247 CD300LF CD33 CD36 CD4 CD40 CD44 CD46 CD47 CD63 CD69 CD72 CD74 CD81 CD9 CD93 CD99L2 CHRM3 CLEC12A CLEC14A CLEC2D CLEC4M CMKLR1 CNR1 CR1 CSF2RA CSF3R CXADR CXCR4 DAG1 DCBLD2 DCHS1 DDR1 DDR2 DIP2A DPP4 DYSF EDNRA EDNRB EGFR ENG EPHB4 EPOR ERAP1 F2R F3 FAS FGFR1 FGFR2 FGFR4 FGFRL1 FLT1 FLT4 FPR3 FZD4 FZD6 GCGR GPC1 GPC4 GPNMB GREM2 GRIN2C HAVCR2 HLA-DPB1 HMMR IFITM1 IGF1R IGF2R IL17RC IL18BP IL2RG IL6R INSR ITGA1 ITGA11 ITGA2 ITGA3 ITGA4 ITGA5 ITGA6 ITGA7 ITGA9 ITGAL ITGAV ITGAX ITGB1 ITGB2 ITGB5 JAML KDR KLRC1 KLRD1 KLRK1 LAIR1 LAMP1 LDLR LHCGR LIFR LILRB1 LILRB2 LPP LRP1 LRP10 LRP4 LRP5 LRP6 LRP8 LSR LYVE1 MAG MC1R MCFD2 MERTK MRAP MRC2 MYLK NCSTN NGFR NOTCH1 NOTCH2 NOTCH3 NOTCH4 NRCAM NRP1 NRP2 NUCLEOLIN P2RY6 PDE1A PDGFRA PDGFRB PECAM1 PILRA PILRB PLAUR PLD1 PLSCR4 PLXDC1 PLXDC2 PLXNA1 PLXNA2 PLXNA3 PLXNB2 PLXNC1 PRLR PTGDR PTH1R PTPRA PTPRB PTPRC PTPRF PTPRJ PTPRK PTPRS PVR RAMP3 RHBDF2 RIPK1 ROBO1 ROBO2 ROBO4 RPSA RXRA RYR1 S1PR1 S1PR3 SCARB1 SCARF1 SDC3 SDC4 SIGLEC1 SIRPA SLC16A1 SLC16A7 SMAD3 SMAP1 SORL1 SORT1 SPN STAB1 STAB2 STX3 STX4 TEK TFRC TGFBR3 THY1 TIE1 TLR1 TLR2 TLR4 TLR6 TMEM67 TNFRSF10B TNFRSF14 TNFRSF1A TNFRSF1B TRAF2 TSPAN12 TSPAN14 TSPAN15 TSPAN17 TSPAN5

Column: 41467_2026_77225_MOESM8_ESM.xlsx-C_LR2-ligand_complex
Genes (317): A2M ACTR2 ADAM10 ADAM15 ADAM17 ADAM23 ADAM9 ADM AGRN ALCAM ANGPT1 ANGPT2 ANGPTL1 ANGPTL2 ANXA1 ANXA2 APOA1 APOC1 APOE APP ARF1 ARF6 ARPC5 B2M BGN BMP1 BMP4 BMP5 BSG C1QA C1QB C3 C4A C4B CALM1 CALM2 CALM3 CALR CCL14 CCL2 CCL3 CCL4 CCL5 CD14 CD1D CD209 CD28 CD34 CD38 CD47 CD48 CD52 CD55 CD58 CD59 CD72 CD86 CD96 CD99 CEACAM1 CFH CFP CKLF CLEC11A CLEC2B COL11A1 COL12A1 COL14A1 COL15A1 COL16A1 COL18A1 COL1A1 COL1A2 COL21A1 COL22A1 COL26A1 COL27A1 COL3A1 COL4A1 COL4A2 COL4A3 COL4A4 COL4A5 COL5A1 COL5A2 COL5A3 COL6A1 COL6A2 COL6A3 COL8A1 COL9A2 COPA CSF1 CSPG4 CX3CL1 CXCL12 DCN DKK3 DLK1 DLL1 DLL4 EDA EDIL3 EDN3 EFEMP1 EFEMP2 EFNA1 EFNB1 EFNB2 ENTPD1 F11R F13A1 F8 FABP5 FAM3C FARP2 FAT4 FBLN1 FBN1 FCN2 FGF11 FGF12 FGF9 FGFR4 FN1 FRS3 FSTL1 GAS6 GNAI2 GNAS GPI GRN GSTO1 GSTP1 GZMA GZMB HBEGF HEBP1 HGF HLA-A HLA-B HLA-C HLA-DMA HLA-DMB HLA-DPA1 HLA-DPB1 HLA-DQA1 HLA-DQB1 HLA-DRA HLA-DRB1 HLA-DRB5 HLA-E HLA-F HMGB1 HSP90AA1 HSP90B1 HSPA1A HSPA4 HSPA8 HSPG2 ICAM1 ICAM2 ICAM3 IGF1 IGF2 IGFBP4 IGSF10 IL10 IL11RA IL15 IL15RA IL16 IL18 INHA INHBB IRAK4 ITGAV ITGB2 ITGB3BP IZUMO1 JAG1 JAG2 JAM2 JAM3 KITLG LAMA2 LAMA4 LAMA5 LAMB1 LAMB2 LAMC1 LAMC3 LCK LGALS1 LGALS3 LGALS3BP LGALS8 LGALS9 LILRB4 LIN7C LMAN1 LPL LRIG2 LRPAP1 LTB LTBP1 LTBP3 LUM LYZ MAML2 MDK MEGF10 MFGE8 MFNG MICA MIF MMP2 MMRN2 MRC1 MTMR4 MYL9 NAMPT NCAM1 NID1 NRG2 NUCB2 PAM PDAP1 PDGFA PDGFB PDGFC PDGFD PIGF PKM PLAT PLTP PODXL PROS1 PSAP PSEN1 PTDSS1 PTPN6 QDPR RAET1G RARRES2 RELN RIMS2 RPS19 RTN4 SELL SELPLG SEMA3B SEMA3D SEMA3F SEMA4B SEMA4C SEMA4D SEMA4G SEMA5A SEMA5B SEMA6A SEMA6B SEMA6D SEMA7A SERPINA1 SERPINE1 SERPING1 SFRP1 SIRPA SIRPB2 SLC6A8 SLIT2 SLIT3 SOCS2 SORBS1 SPARC SPN SPON1 SPON2 SPP1 SPTAN1 SPTBN2 ST6GAL1 TCN2 TCTN1 TFPI TGFB1 TGFB3 TGM2 TGS1 THBS1 THBS2 THBS3 THY1 TIMP1 TIMP2 TIMP3 TLN1 TNFSF10 TNFSF13 TNFSF13B TNFSF4 TNXB TXLNA VCAM1 VCAN VCL VEGFA VEGFB VEGFC VIM VWF WFIKKN2 WNT11 WNT4 WNT5A YBX1

Column: 41467_2026_77225_MOESM8_ESM.xlsx-C_LR2-receptor_complex
Genes (304): ABCA1 ACKR3 ACVR1B ACVR2A ACVR2B ACVRL1 ADCY7 ADCY9 ADGRE2 ADGRE5 ADGRG1 ADGRG5 ADGRV1 ADORA3 ADRA2B ADRB2 AMFR ANTXR1 APLP2 APP AQP1 AVPR1A AXL BCAM BMPR1A BMPR2 C1QBP C3AR1 C5AR1 C5AR2 CACNA1C CADM1 CALCRL CANX CAV1 CCBE1 CCR1 CD163 CD2 CD226 CD244 CD247 CD28 CD300LF CD33 CD36 CD3D CD3G CD4 CD40 CD44 CD46 CD47 CD5 CD6 CD63 CD69 CD72 CD74 CD81 CD82 CD86 CD8A CD8B CD9 CD93 CD99L2 CEACAM1 CHL1 CHRM3 CHRNA4 CLEC12A CLEC14A CLEC2D CMKLR1 CNR1 COLEC12 CR1 CRHR1 CSF1R CSF2RA CSF3R CX3CR1 CXCR4 DAG1 DCBLD2 DCHS1 DDR1 DDR2 DIP2A DPP4 DYSF EDA2R EDNRA EDNRB EGFR ENG EPHA4 EPHB4 EPOR ERAP1 ESAM F2R F2RL3 F3 FAP FAS FGFR1 FGFR2 FGFR4 FLT1 FLT4 FPR3 FZD1 FZD3 FZD4 FZD6 GPC1 GPC4 GPIHBP1 GPNMB GREM2 GRIN2C HAVCR2 HLA-DPB1 HMMR IFITM1 IGDCC4 IGF1R IGF2R IL17RC IL18BP IL2RA IL2RG IL6R INSR ITGA1 ITGA10 ITGA11 ITGA2 ITGA3 ITGA4 ITGA5 ITGA6 ITGA9 ITGAL ITGAM ITGAV ITGAX ITGB1 ITGB2 ITGB5 ITGB8 JMJD6 KCNA3 KCNQ1 KCNQ5 KDR KIT KLRC1 KLRC2 KLRD1 KLRF1 KLRK1 KREMEN1 LAIR1 LAMP1 LDLR LIFR LILRA1 LILRB1 LILRB2 LILRB3 LPP LRP1 LRP10 LRP4 LRP5 LRP6 LRRN3 LSR LYVE1 MAG MCAM MCFD2 MERTK MILR1 MRC2 MYLK NCR1 NCSTN NGFR NOTCH1 NOTCH2 NOTCH3 NOTCH4 NRCAM NRP1 NRP2 NT5E NUCLEOLIN P2RY6 PARD3 PDE1A PDGFRA PDGFRB PECAM1 PILRA PILRB PLAUR PLD1 PLD2 PLSCR4 PLXNA1 PLXNA2 PLXNA3 PLXNB2 PLXNB3 PLXNC1 PLXND1 PODXL PTGDR PTGER2 PTGER4 PTH1R PTK7 PTPRA PTPRC PTPRD PTPRF PTPRJ PTPRK PTPRS PVR RAMP2 RAMP3 RHBDF2 RIPK1 ROBO1 ROBO3 ROBO4 ROR1 ROR2 RPSA RXRA RYK RYR1 S1PR1 S1PR3 S1PR4 S1PR5 SCARB1 SCARF1 SCN4A SDC1 SDC3 SDC4 SELL SIGLEC1 SIGLEC10 SIRPA SLC16A1 SLC16A7 SLC1A5 SMAD3 SMAP1 SORL1 SORT1 SPN ST14 STAB1 STX3 STX4 TBXA2R TEK TFRC TGFBR3 THBD THY1 TIE1 TLR1 TLR2 TLR4 TLR6 TMEM67 TMIGD3 TNFRSF10B TNFRSF10D TNFRSF14 TNFRSF19 TNFRSF1A TNFRSF1B TNFRSF21 TRAF2 TREM2 TSPAN12 TSPAN14 TSPAN15 TSPAN17 TSPAN5 TYRO3 UNC5B VASN VLDLR

Column: 41467_2026_77225_MOESM8_ESM.xlsx-D_LR3-Unnamed_3
Genes (228): A2M ACTR2 ADAM10 ADAM12 ADAM15 ADAM17 ADAM9 AGRN AMH ANGPT2 ANGPTL1 ANGPTL2 ANXA2 APOA1 APOC1 APOE APP ARF1 ARF6 ARPC5 B2M BGN BMP1 BMP6 BSG C1QA C1QB C5 CALM1 CALM2 CALM3 CALR CCL2 CCL3 CCL4 CCL8 CD14 CD200 CD200R1 CD22 CD28 CD34 CD38 CD47 CD48 CD55 CD59 CD80 CD86 CD99 CNTN4 CNTN6 COL11A1 COL12A1 COL13A1 COL14A1 COL15A1 COL18A1 COL1A1 COL1A2 COL21A1 COL26A1 COL27A1 COL3A1 COL4A1 COL4A2 COL4A5 COL5A1 COL5A2 COL6A1 COL6A2 COL6A3 COPA CX3CL1 CXCL12 DCN DLK1 DLL4 EFNA1 EFNB1 EFNB2 F13A1 FABP5 FAM3C FARP2 FAT4 FBN1 FGF12 FGFR4 FN1 FSTL1 GAS6 GNAI2 GNAS GPI GRN HBEGF HEBP1 HLA-A HLA-B HLA-C HLA-DMA HLA-DMB HLA-DPA1 HLA-DPB1 HLA-DQA1 HLA-DQB1 HLA-DRA HLA-DRB1 HLA-DRB5 HLA-E HLA-F HMGB1 HSP90AA1 HSP90B1 HSPA4 HSPA8 HSPG2 ICAM1 ICAM2 IGF1 IGF2 IGFBP4 IL16 IL18 INHA INHBB ITGAV ITGB2 ITGB3BP JAG1 JAG2 JAM2 JAM3 KITLG LAMA2 LAMA4 LAMA5 LAMB1 LAMB2 LAMC1 LAMC3 LGALS3BP LGALS9 LMAN1 LRIG1 LRIG2 LRPAP1 LTB LTBP1 LTBP3 LYZ MAML2 MDK MEGF10 MFGE8 MIF MMP2 MMRN2 MRC1 MTMR4 NAMPT NCAM1 NID1 NUCB2 OLFM2 PAM PDAP1 PDGFB PDGFC PIGF PKM PODXL PROS1 PSAP PSEN1 PTPN6 RARRES2 RELN RPS19 RTN4 SDC2 SELL SEMA3F SEMA3G SEMA4C SEMA4D SEMA4G SEMA5A SEMA5B SEMA6A SEMA6B SEMA7A SERPINE2 SIRPA SLIT2 SLIT3 SOCS2 SPARC SPN SPON2 SPP1 SPTAN1 ST6GAL1 TCTN1 TFPI TGFA TGFB1 TGM2 TGS1 THBS1 THY1 TIMP2 TIMP3 TLN1 TNFSF10 TNFSF12 TNXB VCAM1 VCAN VCL VEGFA VEGFC VIM VWF WNT4 YBX1 ZG16B

Column: 41467_2026_77225_MOESM8_ESM.xlsx-D_LR3-Unnamed_4
Genes (208): ABCA1 ACKR3 ACVR2B ACVRL1 ADCY7 ADGRE2 ADGRE5 ADGRG1 ADRB2 AMFR AMHR2 APLP2 APP AQP1 AXL BCAM BMPR1A BMPR2 C1QBP C5AR1 CADM1 CANX CAV1 CCR1 CD163 CD2 CD200 CD200R1 CD22 CD226 CD244 CD247 CD28 CD33 CD36 CD3D CD4 CD44 CD46 CD47 CD72 CD74 CD80 CD81 CD82 CD86 CD9 CD93 CD99L2 CHRM3 CLEC14A CLEC2D CLEC4M CMKLR1 COLEC12 CR1 CX3CR1 CXCR4 DCHS1 DDR1 DDR2 DIP2A DPP4 EDNRA EDNRB EGFR ENG EPHA4 EPHB4 EPOR ERAP1 ESR1 F2R F3 FAP FCGR2A FGFR1 FGFR2 FLT1 FLT4 FPR3 GPC4 GPNMB GRIN2C HAVCR2 IGF1R IGF2R IL17RC IL18BP IL2RG IL6R INSR ITGA1 ITGA2 ITGA4 ITGA5 ITGA6 ITGA9 ITGAL ITGAV ITGB1 ITGB2 ITGB5 KCNQ1 KDR KIT KLRC1 KLRD1 LAMP1 LDLR LIFR LILRB1 LILRB2 LPP LRP1 LRP10 LRP6 LRP8 LRRN3 MAG MCFD2 MERTK MET MRC2 MYLK NCAM2 NCSTN NGFR NOTCH1 NOTCH2 NOTCH3 NOTCH4 NRCAM NRP1 NRP2 NUCLEOLIN P2RY6 PDGFRB PECAM1 PILRA PILRB PLAUR PLD1 PLD2 PLXNA1 PLXNA2 PLXNB2 PLXNC1 PODXL PTGDR PTGER4 PTH2R PTPRA PTPRC PTPRD PTPRF PTPRG PTPRJ PTPRK PTPRS PTPRZ1 RHBDF2 RIPK1 ROBO1 ROBO2 ROBO3 ROBO4 RPSA RXRA S1PR1 S1PR3 SCARA5 SCARB1 SCARF1 SDC2 SDC3 SELL SIGLEC1 SIRPA SLC16A1 SLC16A7 SMAD3 SMAP1 SMO SORL1 SORT1 SPN STAB1 TEK TFRC TGFBR3 THBD THY1 TIE1 TLR1 TLR2 TLR4 TMEM67 TNFRSF14 TNFRSF19 TNFRSF1A TNFRSF1B TNFRSF21 TSPAN14 TSPAN15 TSPAN17 UNC5B VLDLR

Column: 41467_2026_77225_MOESM9_ESM.xlsx-Top50_per_Celltype-gene
Genes (343): ACAP1 ACSM1 ACSM3 ADAM22 ADAMTSL1 ADAMTSL3 ADAP2 ADCY4 ADGRL4 ADGRV1 AEBP1 AFF3 AKNA AKR1B1 ALDH1A1 ALKAL2 ALOX5 ANO2 ANXA5 ARAP2 ARHGAP10 ARHGAP22 ARHGAP28 ARHGEF15 ARHGEF17 ARMC3 ASAP2 ASTN1 ATP5ME ATP8B4 ATRNL1 BARX2 BCL2 BEX1 BGN BHLHE40 BMPR1B BTNL9 C3 CACNB4 CALCRL CALD1 CAMK4 CCDC102B CCDC33 CCDC60 CCDC88C CCL5 CCN1 CCN2 CD163 CD163L1 CD2 CD247 CD34 CD38 CD69 CD7 CD84 CD86 CDC42EP3 CDH13 CDH2 CDH8 CFH CHRNA7 CLEC1A CLEC7A CLSTN2 CMKLR1 CNTN5 CNTN6 CNTNAP5 COL11A1 COL12A1 COL1A1 COL1A2 COL3A1 COL6A2 COL6A3 COL9A2 CORO1A COX6A1 COX7B COX7C CPNE5 CRISPLD2 CSF2RA CSF3R CSRNP3 CSTB CTNNA2 CYP17A1 CYTH4 CYTIP DCDC2 DENND2A DIPK2B DKK3 DLG1 DLK1 DLL4 DNAH14 DOK6 EDN3 EFNB2 EGFL7 EID1 ELOB ELP1 EP400 EPHA3 EPS8 ERG ERN1 ESM1 ESRRG EXOC3L2 FAM135B FGD2 FGD5 FGF14 FLT1 FLT4 FMN1 FN1 FOXP2 FPR3 FRMD4B FUT2 GABRA3 GABRB2 GABRG3 GAS7 GEM GLDN GML GNA14 GPR174 GRAP2 GRIK4 GRM7 GRPEL1 GUCY1A1 GUCY1A2 GULP1 GZMA HCK HINT1 HMCN1 HS3ST2 HS3ST5 HSD3B2 IGF1 IGSF1 IKZF1 IKZF3 IL10RA IL2RB ING2 IPCEF1 IRAG1 ISM1 ITGA11 ITGA4 ITGAX ITK KCND2 KCNH7 KCNIP4 KCNN3 KCNQ5 KCNT2 KIF16B KIT KLHL6 KLRD1 KLRK1 KYNU LAMA2 LGALS1 LGR5 LIMS2 LRMDA LRRC3B MARCHF11 MCC MCF2L2 MECOM MGARP MGST1 MICAL2 MME MMRN1 MRC1 MS4A4A MS4A4E MS4A6A MS4A7 MSR1 MT1E MT2A MYH7B MYRIP NAV3 NCAM2 NDN NDUFA1 NGF NKD1 NKG7 NLK NOP10 NOS1AP NOSTRIN NOTCH3 NOTCH4 NPL NPNT NPTX2 NR5A2 NTM NUPR1 OPRM1 PCDH17 PCLO PDE11A PDE1A PDE3A PDE4D PDE7B PDGFRB PDK4 PDZRN3 PGK1 PGRMC1 PIK3AP1 PIK3R5 PLA2G7 PLAT PLP2 PODXL PPM1E PRDX2 PREX2 PRKD3 PROK1 PRPS2 PRRX1 PSG3 PSG8 PSG9 PSMA7 PTGDR PTGS1 PTH1R PTPN22 PTPRB PTPRC PTPRJ PYHIN1 QRFPR RAB3C RAB5IF RALGPS2 RASGRF2 RBBP7 RELN RGS5 RHOH RHOJ RNF125 RNF43 ROBO4 RORB RPL36AL RUNDC3B RUNX3 SCML4 SEMA3F SEMA5A SETBP1 SGCD SGCZ SGIP1 SHANK3 SIDT1 SIGLEC1 SKAP1 SLAMF6 SLC11A1 SLC22A3 SLC25A5 SLCO2A1 SLCO2B1 SLFN12L SNCG SOD1 SPRY1 SPTSSA SRP14 STAT4 STEAP4 STK32B SULT2A1 SYK SYNPO2 SYTL3 TAFA4 TBC1D8 TBX20 TBXAS1 TC2N TCEAL4 TCEAL9 TEK TFEC THBS2 THEMIS THEMIS2 TIE1 TIMP1 TLL1 TLR2 TMC8 TMEFF2 TMEM178B TMEM45B TNFRSF12A TOX TRAF3IP3 TRPC4 TRPM2 TRPM3 TSC22D2 TXN UQCRQ VAV1 VWF WIF1 ZMAT4 ZNF366 ZNF831

Column: 41467_2026_77225_MOESM14_ESM.xlsx-Figure5G_enriched_motifs_HR_vs-Unnamed_8; 41467_2026_77225_MOESM14_ESM.xlsx-Fig_5F_TF_enrichment_table_Risk-Unnamed_10
Genes (553): ALX3 ARGFX ARNT2 ASCL1 ATF2 ATF3 ATF4 ATF6 ATF7 ATOH7 BACH1 BACH2 BARHL1 BARHL2 BARX1 BARX2 BATF BATF3 BCL6 BCL6B BHLHE22 BHLHE23 BHLHE40 BHLHE41 BSX CDX1 CDX2 CDX4 CEBPA CEBPB CEBPD CEBPE CEBPG CENPB CLOCK CREB1 CREB3 CREB3L1 CREB3L4 CREM CTCF CTCFL CUX1 CUX2 DBP DLX5 DLX6 DMRT3 DMRTA2 DMRTC2 DPRX DRGX DUX4 DUXA E2F1 E2F2 E2F3 E2F4 E2F6 E2F7 E2F8 EBF1 EBF3 EGR1 EGR2 EGR3 EGR4 EHF ELF1 ELF2 ELF3 ELF4 ELF5 ELK1 ELK3 ELK4 EMX1 EMX2 EN1 EN2 EOMES ERF ERG ESR1 ESR2 ESRRA ESRRB ESX1 ETS1 ETS2 ETV1 ETV2 ETV3 ETV4 ETV5 ETV6 EVX1 EVX2 FERD3L FEV FIGLA FLI1 FOS FOSL1 FOSL2 FOXA1 FOXA2 FOXA3 FOXB1 FOXC1 FOXC2 FOXD1 FOXD2 FOXE1 FOXF2 FOXG1 FOXH1 FOXI1 FOXK1 FOXK2 FOXL1 FOXN3 FOXO3 FOXO4 FOXO6 FOXP1 FOXP2 FOXP3 GABPA GATA1 GATA2 GATA3 GATA4 GATA5 GATA6 GBX1 GBX2 GCM1 GCM2 GFI1 GLI2 GLI3 GLIS1 GLIS2 GLIS3 GMEB2 GRHL1 GRHL2 GSC GSC2 GSX1 GSX2 HAND2 HES1 HES2 HES5 HES6 HES7 HESX1 HEY1 HEY2 HIC2 HIF1A HINFP HLF HMBOX1 HNF1A HNF1B HNF4A HNF4G HOXA1 HOXA10 HOXA13 HOXA2 HOXA4 HOXA5 HOXA6 HOXA7 HOXA9 HOXB13 HOXB2 HOXB3 HOXB4 HOXB5 HOXB6 HOXB7 HOXB8 HOXB9 HOXC10 HOXC11 HOXC12 HOXC13 HOXC4 HOXC8 HOXC9 HOXD10 HOXD11 HOXD12 HOXD13 HOXD3 HOXD4 HOXD8 HOXD9 HSF1 HSF2 HSF4 IKZF1 INSM1 IRF1 IRF2 IRF3 IRF4 IRF5 IRF6 IRF7 IRF8 IRF9 ISL2 ISX JDP2 JUN JUNB JUND KLF10 KLF11 KLF13 KLF14 KLF15 KLF16 KLF17 KLF2 KLF3 KLF4 KLF5 KLF6 KLF9 LBX1 LBX2 LEF1 LHX1 LHX2 LHX5 LHX6 LHX9 LMX1A LMX1B MAF MAFA MAFF MAFG MAFK MAX MAZ MEF2A MEF2B MEF2C MEF2D MEIS1 MEIS2 MEIS3 MEOX1 MEOX2 MGA MITF MIXL1 MLX MLXIPL MNT MNX1 MSANTD3 MSC MSGN1 MSX1 MSX2 MTF1 MXI1 MYB MYBL1 MYBL2 MYC MYCN MYF5 MYF6 MYOD1 MYOG MZF1 NEUROD1 NEUROD2 NEUROG1 NEUROG2 NFATC2 NFATC3 NFATC4 NFE2 NFE2L1 NFIA NFIB NFIC NFIL3 NFIX NFKB1 NFKB2 NFYA NFYB NFYC NHLH1 NHLH2 NKX2-2 NKX2-3 NKX2-5 NKX2-8 NKX6-1 NKX6-2 NKX6-3 NOTO NR1D1 NR1D2 NR1H4 NR1I2 NR1I3 NR2C1 NR2C2 NR2F1 NR2F2 NR3C1 NR3C2 NR4A1 NR4A2 NR5A1 NR6A1 NRF1 NRL OLIG1 OLIG2 OLIG3 ONECUT1 ONECUT2 ONECUT3 OSR1 OSR2 OTX1 OTX2 OVOL1 OVOL2 PAX1 PAX3 PAX4 PAX5 PAX6 PAX7 PAX9 PBX1 PBX2 PBX3 PDX1 PHOX2A PHOX2B PITX1 PITX2 PITX3 PKNOX1 PKNOX2 PLAG1 PLAGL2 POU1F1 POU2F1 POU2F2 POU2F3 POU3F1 POU3F2 POU3F3 POU3F4 POU4F1 POU4F2 POU4F3 POU5F1 POU5F1B POU6F1 POU6F2 PPARD PPARG PRDM1 PRDM4 PROP1 PROX1 PRRX1 PRRX2 RARA RAX RAX2 RBPJ REL RELA RELB REST RFX1 RFX2 RFX3 RFX4 RFX5 RFX7 RHOXF1 RORA RORB RORC RREB1 RUNX2 RUNX3 RXRB RXRG SCRT1 SCRT2 SHOX SIX1 SIX2 SMAD3 SMAD5 SNAI1 SNAI2 SNAI3 SOHLH2 SOX10 SOX12 SOX13 SOX14 SOX15 SOX18 SOX2 SOX21 SOX4 SOX8 SOX9 SP1 SP2 SP3 SP4 SP8 SP9 SPDEF SPI1 SPIB SPIC SREBF1 SREBF2 SRF SRY STAT1 STAT3 TBR1 TBX1 TBX15 TBX18 TBX19 TBX2 TBX20 TBX21 TBX3 TBX4 TBX5 TBX6 TBXT TCF3 TCF4 TCF7 TCF7L1 TCF7L2 TCFL5 TEAD1 TEAD2 TEAD3 TEAD4 TEF TFAP2A TFAP2B TFAP2C TFAP2E TFAP4 TFCP2 TFDP1 TFE3 TFEB TFEC TGIF1 TGIF2 TGIF2LX TGIF2LY THAP1 THAP11 THRB TLX2 TP53 TP63 TP73 TWIST1 UNCX USF1 USF2 VAX1 VAX2 VDR VENTX VEZF1 VSX1 VSX2 XBP1 YY1 YY2 ZBED1 ZBTB12 ZBTB14 ZBTB18 ZBTB26 ZBTB32 ZBTB33 ZBTB6 ZBTB7A ZBTB7B ZBTB7C ZEB1 ZFP42 ZFP57 ZIC1 ZIC3 ZIC4 ZIC5 ZKSCAN1 ZKSCAN5 ZNF135 ZNF136 ZNF140 ZNF143 ZNF148 ZNF16 ZNF24 ZNF263 ZNF274 ZNF282 ZNF317 ZNF341 ZNF354C ZNF382 ZNF384 ZNF410 ZNF449 ZNF460 ZNF528 ZNF652 ZNF682 ZNF684 ZNF740 ZNF75D ZSCAN29 ZSCAN4
